Paper: PMC11793774 (part 4 of 25)
Gene lists read by software from the paper's tables and supplementary files (Rummagene). Names were converted to human gene symbols, whatever the organism studied; row order is not kept.

Column: ppat.1012456.s003.xlsx-Mast_NX-Unnamed_0
Genes (922): SEC63, PMPCA, AGTRAP, DUSP22, NFKBID, NAA10, SETD5, PTGS1, THSD7A, HELB, RARRES1, HLCS, BAZ2A, VPS4B, TSC22D4, ACIN1, HEXIM1, RBPMS, ZFAND6, GATAD1, EXOSC5, IFI27, NUDT8, CCDC14, TUBB, FLI1, DOP1A, MOB4, TXNIP, SYNE2, TOMM70, RNF11, TM2D1, SFMBT2, H2BC11, EEF2, RBM23, DNMT1, DCAF5, FAH, PTGER4, MARK2, CCDC69, DTNB, CYSTM1, GADD45B, MYO1D, CDC37, APLP2, APBB1IP, CIC, S100A2, APOC1, TMEM258, UBE2R2, PHF1, UBQLN1, NELFCD, CHMP4B, ENPP4, UBB, PPM1H, EHBP1L1, PBRM1, SMURF2, MEMO1, KIAA0586, WDR91, PDCD6IP, QDPR, MARS1, ARHGAP4, TRAF1, PCYOX1, IKBIP, UBR3, TIA1, ZFP36, STAB1, PAK3, ZBTB44, DPYSL2, BAG4, CAPN1, METAP2, BSDC1, ATIC, MCU, GPR65, RAB6A, PARG, PPARD, SLC25A4, SIKE1, ADAM10, ANXA1, SZT2, PDE4A, ZNF354C, CDKN2C, TSC22D3, SEC61B, AFG3L2, HDGF, TRIM38, NDUFAF4, SCAPER, VEZT, NASP, CYB5A, WBP2, SLC2A3, LYZ, IRF3, MRE11, RFTN1, NFE2L1, NELL1, HSP90B1, UBE2N, APOBEC3H, STXBP2, TBC1D20, SWAP70, ZSCAN29, TBC1D25, ANAPC7, COMMD2, AGFG1, ZNF493, PPP4R2, MAN2C1, NAXE, EXOC5, TONSL, BBX, UBE2G1, TAF7, SMARCE1, NOP58, PPME1, EEFSEC, SLC30A5, PDZK1IP1, PAFAH1B1, ANKS6, NAPG, YJEFN3, CHD9, NFYA, TMF1, MPZL1, JOSD1, PFKFB3, DCAF6, ZNF7, MTHFD1, CCAR1, NSRP1, CHKA, ZNF107, TCF15, SOS2, EZR, ARHGAP24, GLYR1, PDLIM5, STON2, RBM5, AHCYL2, SEC13, TBC1D19, DBNL, RAD52, CD22, SMCR8, PANK2, CYRIA, FAM149B1, COG6, SUSD6, CD47, FBXO42, PAQR5, KLHL9, ASPH, HS2ST1, PIBF1, BASP1, GGNBP2, KAZN, TNS3, RBM34, PHACTR2, SESN1, GNL1, PNMA1, CCT3, GABARAP, KIAA1328, BCL2L1, SRRD, MRPL39, SSR2, ACSL4, LMO4, DISC1, TLN1, SMG5, NDUFA9, MAPK6, ARL5A, BMP2K, SLC39A10, SINHCAF, APC, BCL6, GPBP1, HPCAL1, CSGALNACT1, BTG2, TANC2, IPO5, DAP3, RING1, ZFPM2, HSPD1, GRSF1, NENF, MT1E, CHST12, VRK2, NADSYN1, HOXB5, VAV1, SSR3, HEATR5A, PIH1D1, SAR1A, N4BP2L2, WASL, ATP13A1, RNF149, ANKRD33B, PPID, EIF4G1, MTIF2, VPS29, LRRC75B, FRS3, NEK6, FANCM, LPCAT2, ZZEF1, EHD4, PLP2, TPI1, ID2, FBN2, TMEM33, STYXL1, MAP3K13, ZNF322, EVI5, SGIP1, NISCH, ST3GAL2, SF3B6, ACOT9, CEP20, LCORL, MED25, PTPN11, TNFRSF10A, ACVR1B, MRPL4, GPATCH2, CROCC, APOE, SYK, SMARCA2, CYBRD1, SIK3, PDAP1, STXBP3, GTF2A2, IPO9, STT3B, ADCY3, DGKG, GMDS, XBP1, CCDC124, MTA3, SCAMP2, TTC28, JMJD6, MAP3K2, CHD8, PLXND1, ZMYM5, TTC7B, FIS1, ACYP2, FBXO9, AKIRIN2, USP16, KATNBL1, REV3L, ANAPC13, SRSF10, BLVRB, MRTO4, FNBP4, CASK, NUMA1, CASS4, ZRANB2, SLC39A3, MTERF4, SLC39A4, PTPN18, PRDX6, TAF4, CYSLTR1, PLAAT3, FECH, TMED10, PHPT1, PDCD10, LRIF1, NOC3L, COG2, FYTTD1, HDAC2, TEP1, VRK1, BTD, SMAD4, ADARB1, GTF3C1, CDC42SE1, TRPM6, SPG11, ARF4, CTSS, UBE2L3, MS4A7, SKIC3, CNOT10, ITPRID2, UFD1, RO60, PLEKHB2, EEIG2, NUP155, TMEM154, SPATA6, PRPF8, RC3H1, PPM1B, FAM53A, COQ10B, BMPER, PSMA2, GPAT3, NFXL1, SOCS2, HINT2, LGALS8, RAP1A, ATF2, TNRC18, POLG, SCML4, SNRNP40, HECTD4, DDX39A, RSRP1, DOCK5, BAZ1A, SDHAF2, WDR46, ASAP1, LAX1, AP1B1, FOXN3, SNU13, BRCC3, FMNL3, GADD45GIP1, SMAD5, EIF2AK1, CXXC5, CLEC16A, ARHGAP18, LIMD2, ME3, PSMB1, SPECC1, MAF1, FUCA1, QARS1, YBEY, SLC50A1, RAB37, VPS9D1, CDC73, CPEB4, GTF2I, CSF2RB, ZDHHC14, AKR7A2, TOX, ALKBH5, SIPA1L1, TIMM17A, BHLHE40, PCNT, BCL2L13, IFNGR1, PKIB, PPP2R2D, NOSTRIN, WWC3, PDCD5, SLC25A3, POLR2H, HERC2, DNER, IL13, CEP89, FKBP5, ALYREF, AP1S2, TIAL1, CHIT1, PLXNA1, ZMIZ1, CDC50A, HIPK1, ODF2, CTTNBP2, UBXN7, CCNY, BMAL1, SERPINB1, CANT1, MYO9B, ADD1, NBEA, UBE2Q1, SUN1, ATP2A2, KLRG1, MAPK9, ATG5, COPZ2, ZNF700, RECK, CLPX, HNRNPL, TRIM24, HIBCH, SRSF11, PLEKHF2, KLHL6, MECP2, FOXP1, PXK, MAN1C1, AP1M1, EHBP1, SAFB2, TOGARAM1, PPDPF, PXN, FOCAD, TAF13, NFATC2IP, RFXAP, MPIG6B, UTP14A, TMEM176B, RBBP7, ARID1A, AHSA1, MRPL37, NAGA, SERPINB9, LDHB, NCOA7, TMEM273, IP6K2, TET2, SMARCA4, NEK1, CD74, ANKH, BICD2, IFI30, PAPSS2, LYRM2, PTGS2, FBXO46, HMGB2, CITED1, RAB9B, ACLY, ELF4, NUDT4, SLC60A1, ORC3, BTG1, LIMD1, CNOT11, TGFB1I1, FKBP4, MEAF6, AKR1A1, INSIG1, ZNRD2, GNA12, SCAP, NLRC3, ZFTRAF1, CMSS1, ARL15, STK17A, RANBP1, PIN1, TMEM123, SIMC1, FAM13B, PGAP1, CSK, PKP4, DDX55, ALDH7A1, SIGMAR1, AARS1, ACBD3, CENPN, LRP4, SPAG9, KLHL2, ATXN10, PDCD2, CFD, TMEM132C, POLD4, CEP85L, ALG2, ELP6, CREG1, RALGPS2, ATP8B4, LARP7, EWSR1, ANXA3, DTNBP1, LAMA4, PHF5A, DCAF11, WDPCP, RYK, KLHDC1, SH2B3, HIVEP1, EMD, BCAT1, MAST4, MRPS6, SYNGAP1, ZNF407, CEP85, XRN1, NAA60, IL15RA, PAFAH2, PPP1R12B, MIA3, VAV3, CNIH1, DNM1L, UBE2A, SPECC1L, NDUFA8, POFUT4, TRIP4, PPM1G, ZC3H10, MAP2K1, DYNLRB1, RGCC, THAP2, EMILIN2, CCL5, MON2, GOSR1, FHIT, UBR5, CHRM3, MKRN1, TRIM72, PRIMPOL, MYL6B, HDLBP, TMEM67, KRIT1, IRF2BP2, BORCS7, LMAN2, RTL8C, CCDC85B, SRSF6, ZNF528, THOC2, PITPNB, HAX1, WDR41, VPS26C, LIMK2, ARHGAP1, AKAP8, HCFC1R1, ST3GAL6, CD83, TRH, DDIT4, FBXL6, RAPGEF2, SPAG7, HOOK3, IL4R, UBE2F, BCL2A1, WDR75, DYNC2I1, GPR34, CBR1, IRF1, ECSIT, SMPD4, CBX1, NEK4, KMT2E, ZNF213, VEZF1, HPGDS, MBD3, VPS11, OPA1, TNFAIP3, SDF4, TLE3, MYRIP, TNS1, RASGEF1C, MBOAT7, TSSC4, CLEC12A, SDHB, PLEC, STX3, MAGI3, EPSTI1, AAMP, PLEKHM3, RTTN, SPTLC2, TPRA1, AP3M1, MTREX, TOP1, ELF1, PRKAG1, CD320, CTNNA1, CAND1, HIPK2, HERPUD2, IFI27L2, FSTL4, GPATCH2L, COBLL1, ROMO1, CTNNBL1, FAM120AOS, ZFYVE16, SERINC1, ARID5B, FLII, CAST, MTCL1, MFSD6, BAG3, CNPPD1, PLIN2, ADAR, TADA3, NDUFC2, AMD1, KAT5, TUBA8, METTL9, PCM1, AGO3, ZNF511, TNFRSF21, COX7A2, FCRL3, PAFAH1B3, PTK2, KCNMB3, PRDM2, TRAPPC9, MAP1LC3B, TRIM4, ZBTB1, NACC2, NUP98, URI1, COMMD10, ITM2A, CPNE1, BMS1, MICU1, LATS2, CTSL, SMC1A, DGKZ, INTS1, SEPTIN11, LIMK1, ADGRB2, SLC25A30, GOLGA4, SLC30A7, SURF4, NDUFV2, WDR45, SMIM1, L3MBTL2, TBC1D1, DCLRE1C, TPPP3, DIS3L2, PLRG1, TMEM59, IFT25, TTC13, TRIAP1, RER1, GID4, RCSD1, MGRN1, PHC3, CWC15, TXNDC17, GRAP2, ITGAV, DFFA, PNN, INTS2, MYC, PNRC2, RSBN1L, HS3ST1, TAF9, FBXW7, MLLT6, UBR2, EIF2D, SLC35B1, FBXO25, SPINT2, FAM32A, TM9SF2, PARK7, SLC33A1, DDX24, MTFR1L, KIAA1143, CUBN, GMPS, TRIM44, INTS6, GNPDA2, ZRSR2, SLC25A38, TBC1D22A, OLA1, DCAF8, GPATCH8, PHTF2, HEATR3, APBB3, SRSF2, TNFSF12, DIDO1, SLC39A11, SEC31A, TBK1, LRRC27, SNRPG, STOML2, GTF3C3, NR1H3, UTP23, TMEM242, FKBP2, ZNF43, RAB10, MRPS22, ITGAL, ERI1, ETV6, ATXN7, ATP5F1A, IER3, FASTK, DENND5A, FRMD4B, ANKLE2, GRHL1, COPS5, ZDHHC15, TMLHE, SEC22C, POC1B, HHEX, ANKDD1B, NFKBIA, REL, MRPL51, PSMD3, TMUB1, VDAC2, CEP162, SLC35A3, PER3, RCAN2, VCP, FLT3LG, PPM1J, ADPRS, TIMM8B, LHFPL2, RABL6, LDLR, RETN, RBM33, BID, PANK3, OSER1, SNX17, DOK1, NFAT5, DHRS2, TMEM106B, BCAP29, AOPEP, KLF6, ANKRD28, ATOSA, SNX32, AUH, DECR2, MCCC1, ANAPC4, ST7L, ARMC1, VCL, TMED5, PTP4A1, CLCN3, WDR33, NFKB1, CDK12, PMS1, C1D, BTAF1, RGS1, TWF2, NIPSNAP3B, PBX3, MYO5A, TLCD4, PLA2G4B, TBC1D9B, WAS, COMMD3, HDDC3, CTIF, MAPK14, GOLT1B, NDUFV3, STK38, DENND1B, ZNF644, THUMPD2, CNNM4, RWDD1, NAXD, TESPA1, CCDC107, FMN1, TIMP1, MGAT4A, FAM193A, DDX39B, CPNE3, TANGO6, THADA, ITGA9, SPOP, CCM2, MIDEAS, TRIM47, FBXO21, PPP3CA

Column: ppat.1012456.s003.xlsx-Neutrophils_2dpi-Unnamed_0
Genes (15): CTSH, FOS, MT1E, LGALS3BP, LIG1, APOBEC3D, IFI27, ADAMDEC1, IGFBP7, CEACAM5, TGM2, VMO1, AIM2, SDC3, TFPI2

Column: ppat.1012456.s003.xlsx-Neutrophils_NX-Unnamed_0
Genes (62): RGCC, PTPRE, MBP, LMNA, CTSD, C1QC, IRF7, GBP3, NR4A3, S100A4, PLAC8, AZU1, NFKBIA, LGALS3BP, CXCL10, ACP5, C3, ISG15, CD163, SLC7A7, TNF, TNFAIP3, CEACAM5, ACOD1, PSMA6, GSN, C1QB, HBEGF, IFIT2, PLAAT3, INSIG1, SMPDL3A, PIM3, CNDP1, IFI27, RUNX3, VMO1, CCL4L1, CAMK1D, RIPK2, LILRB4, MX1, PLTP, CD52, SYN2, SATB1, OASL, SGK1, FGL2, SNX10, SDC3, PKIB, CEMIP, IFI44L, ALCAM, ADAMDEC1, PLAAT4, IDO1, OAS1, PID1, SERPING1, RTN1

Column: ppat.1012456.s003.xlsx-pDC_2dpi-Unnamed_0
Genes (24): PHF11, FABP4, LY6D, HSD17B11, FOS, CFD, NGFR, MT2A, CIB2, LANCL2, PLAAT4, LGALS3BP, CYP27A1, APOL2, CCL18, DUSP1, SLC7A5, ZYX, JCHAIN, ACAD10, LGALS3, JAML, IFI27, ABLIM1

Column: ppat.1012456.s003.xlsx-pDC_NX-Unnamed_0
Genes (46): INSM1, PTTG1IP, FGR, CASP12, RIPOR1, EIF2A, DDX60, SOCS1, RFLNB, AHI1, CIMAP1B, ADRB3, GBP3, TNNI2, ZYX, PROS1, ISG15, PTPRS, CD79A, SLC7A5, SLC38A2, EPHB1, LMNA, NAP1L1, DHX58, ENO2, NRP2, GADD45B, USP6NL, CDKN1C, DDIT4, SOCS3, HERC5, WSB1, CFP, JUNB, MX1, MPEG1, IFI27, VGLL4, ZFP36L2, M6PR, YARS1, PPP2R1A, SCT, IRF1

Column: ppat.1012456.s003.xlsx-T_NK_cells_2dpi-Unnamed_0
Genes (110): LMNA, UBE2L6, HERC5, IDO1, IFI44, CMPK2, GBP3, OAS3, CD14, HSH2D, IFI44L, ISG20, EPSTI1, APOE, PLAAT3, CFD, TMEM176B, GBP7, CD38, SMCHD1, CPM, CPVL, MRC1, IFI27, IFIT3, PSMB9, RSAD2, APOBEC3A, OAS2, PLAAT4, FKBP5, HEXB, ABLIM1, IFIT1, FYB1, CYP27A1, TGFB1, ALOX5, CXCL16, MPST, ASAH1, CHST11, MX2, CAMP, LGALS3, RNF213, JAK2, DDX60, IRF7, SDC2, PI4K2B, CD9, STAT2, PLP2, DHX58, RNASET2, LYZ, RETN, LTA4H, CST3, FCER1G, SSH2, APOC1, KCNH7, DTX3L, NPC2, CXCL10, VMO1, MX1, ALOX5AP, OASL, APOL6, SGK1, RNF130, CSF1R, RGS9, ACAD10, SIK3, PSAP, IFIT2, PML, TYROBP, OAS1, XRN1, SP100, AKR1B1, S100A4, STAT1, IQGAP2, ABTB3, PDZRN3, TRANK1, GZMB, APOL2, IFI6, TNFAIP3, ISG15, FABP5, DHRS7, MT2A, TSPO, CD7, SAMD9, LY86, HERC6, ARAP2, PLTP, SYNE2, NKG7, RIGI

Column: ppat.1012456.s004.xlsx-Activated_cDC_2dpi-Unnamed_0
Genes (19): CXCL13, RARRES1, ADORA2B, SHTN1, GPX1, TMEM176B, KCNMA1, APOBEC3A, ULBP3, RBPMS, RASL11A, MT2A, HSPB1, RASSF4, IFIT1, FABP4, CAVIN3, MT1E, SAMTOR

Column: ppat.1012456.s004.xlsx-Activated_cDC_NX-Unnamed_0
Genes (79): PFKFB3, ADGRE5, UBE2E2, PDCD1LG2, IDH1, TXNIP, ESR1, RBPMS, SETD7, FOXN2, DOCK8, ATP6V1H, CD1E, FBXO11, MTHFD2, CARMIL1, APOC1, FGFR1, KIAA0586, TNNI2, FAM13A, AIRE, SESN3, CSNK1G3, NINJ1, SLC38A1, PSMB10, LGALS3, TAOK3, VPS13C, IL21R, HES4, CCL17, CCL22, EDNRB, PIK3CG, SQSTM1, ARHGAP22, CD1B, UCP2, GPCPD1, LYPD1, A4GALT, RHOF, SAMTOR, IL1R2, TBC1D2B, TVP23A, FABP5, BCL2, SBNO2, SMOC1, NCKAP1L, KCNMA1, MGLL, CXCL9, PBXIP1, KDM2B, GBP7, GPBAR1, GBP3, ARID4A, ARHGEF1, GLCCI1, RGS10, CYRIA, ALCAM, RASSF4, CTSC, LACRT, ARHGAP32, RRP7A, IFNGR1, FSCN1, GPR183, FBXO27, PLXNC1, SHTN1, SLC22A23

Column: ppat.1012456.s004.xlsx-B_cells_2dpi-Unnamed_0
Genes (104): TMEM131, CDK5RAP2, PDLIM2, EXT1, UHMK1, GBP3, BAZ1A, JAK2, CAPN1, RERE, KANSL1, ANKIB1, PRKX, HEBP2, WDFY4, DENND1A, TKT, FAM107B, MAN1A2, AKR1B1, ITPR1, APOL6, XYLT1, RBPMS, IFNGR2, RETN, DENND4A, FCHSD2, EXOC4, SIPA1L3, JARID2, PCED1B, SAMTOR, ADAM19, MAP3K8, KRIT1, RAB1A, JUN, CDK13, PDE7A, PTPN22, CMPK2, CNTRL, PLAC8, DIRAS2, SHISAL2A, MAN2A1, TBC1D1, PAX5, JAGN1, RESF1, ELMO1, ITPR2, BCL2, UBE2I, SEC61G, PTPN1, MAML2, UTRN, MED4, EBF1, CCNL1, PTPN2, GLRX3, PLEKHG1, BCL11A, PARP14, ZC3HAV1, ARHGAP26, FABP5, ARID1B, SNX25, RABGAP1L, TMEM131L, ZNF593, SUMO3, DYM, USP25, FOS, OAS3, IQGAP1, MED13, LYZ, INPP5D, MED13L, SCAPER, CRTC3, MYCBP2, PAN3, CFAP97, UBE3C, DOCK2, RALY, DERL3, BCL6, PAIP1, NLRC5, SPAG16, PTPRJ, BIRC6, COG5, FKBP5, MBD5, ADORA2B

Column: ppat.1012456.s004.xlsx-B_cells_NX-Unnamed_0
Genes (55): PDE7A, ZFP36L1, NDUFV1, APOE, VWA8, CXCR5, SCAPER, JCHAIN, FOXP1, EDF1, GPBAR1, NUP210, FKBP2, ELK3, HM13, DDX24, ARF5, CXCR4, PLEKHG1, CCR7, OSBPL8, DPP7, TYROBP, SEC11C, RBPMS, ITM2C, S1PR1, SHISAL2A, LYZ, MRPL34, RTF2, IMP4, ATE1, ALCAM, BST2, PRCP, SNX29, PDIA4, SPCS3, UBE2V1, STAT1, CD83, CLEC17A, POU2AF1, KDELR2, ABLIM1, SNN, SAMTOR, SWAP70, CEP85, ADORA2B, TSPYL2, GUK1, APOC1, PIN4

Column: ppat.1012456.s004.xlsx-cDC1_2dpi-Unnamed_0
Genes (329): FAM117B, FGD2, LPP, NIPBL, DIPK1A, CADM1, RABGAP1L, PDCL, FRY, NFYA, TMED5, MAP3K8, ZBTB20, SERTAD1, NLRC5, GRINA, SCMH1, CDC14A, MAP2K6, TANK, SLC38A1, VEZT, DOK1, DDX47, KIAA0040, TAGAP, ASB8, SMARCA2, RSRC2, CEP192, CD69, SLFN5, PIP4K2A, IQGAP2, GLIPR1L2, MRPS18B, PPP3CA, ATP6V1C1, NSD1, ARID1B, RAF1, ZNF407, GMDS, SAMTOR, ATP6AP1, COX20, ATRX, CDH20, NAXE, ARRDC2, MYO9A, TM9SF1, RALGAPA2, H2AX, COP1, CASP1, LRMDA, TMX1, USP48, COG5, POLK, FMNL2, RAB1A, SERPING1, FBXW11, OMA1, PTPRA, GNPTAB, PAIP2, PPP2R5E, BRWD1, NECTIN2, DENND5A, MIB1, IRF2BP2, SHC1, RAB7A, TFE3, CALCRL, CHD4, SLC9A7, TAF7, FUT8, WWP2, TSC22D2, TRAK1, CUX1, AGPAT1, HNRNPH1, ARHGEF3, NRROS, MPEG1, ITGA4, SSNA1, SEC13, CCK, IRF7, COX7B, YARS2, EIF3B, SULF2, CDC42SE2, DENND1B, HIPK1, ATP1B3, ERC1, KLHL6, XCR1, USP34, NXF1, PSMB5, TANC2, TNFAIP3, PHKG2, GPN1, HDAC9, PRKX, SLC7A5, S100A4, CYCS, HSPA4, CCSER1, ANKRD17, CAB39, TRIB1, FCER1G, DCAF11, PARP14, RAB30, COPE, GPR82, SH2D3C, TRIO, PAIP1, CLTB, PAN3, JMJD1C, FKBP5, GPBAR1, SUZ12, MANF, KIF16B, CCNY, SRPRB, FBXW7, NRIP1, TCERG1, HECA, NFAT5, PIK3R1, USP14, LAG3, PTPRJ, PIK3C3, GNAQ, NCLN, RBM47, ABI2, PLXNC1, PPP3CB, ACTN1, NABP1, NSMCE2, TCF12, APBB1IP, ATP2B1, NUFIP2, VPS13B, TAF3, BCAS3, LTV1, MX2, PTGER4, IGF2R, LYAR, CSNK1G3, AP3S2, ELMO1, SIKE1, GRB14, VSIR, GARS1, PLXDC2, NR4A3, SLC25A17, IRF1, KLF10, HACD4, LIMCH1, LSM14B, AGGF1, AGTPBP1, CAMLG, MOSPD2, PSPC1, ARIH1, GAR1, CMPK2, HIPK3, RASGRP3, BTBD9, GTF2A2, NOTCH2, IDO1, SLC46A3, TPRG1L, NCOA2, TBCD, NENF, CAMSAP2, GRK3, BROX, SMG7, VRK2, FAM53B, MACF1, SPEN, ETF1, VAPA, MAP3K13, MAP4K3, PTK2, OTUD5, CLEC9A, PPT1, RICTOR, GID8, TUBB2B, DNAJB14, MPPE1, STAU2, ANXA1, ARID5A, GOLGB1, ADORA2B, WNK1, APOBEC3A, TMEM245, MAN2A1, BCL6, MAT2A, CBX6, DNAJC1, AP1S2, RBM43, KIAA1143, HDAC2, PLCG2, RNMT, AFF1, HERC5, ALOX5AP, BCL2A1, FCHO2, ATF5, TRAF3, ZFAND3, PPP4R1, IDI1, GIGYF2, DMAC1, RBPMS, ANK3, DPP7, TENM2, IGFBP6, FAM89B, CCDC6, PDE4B, CYRIA, KLF7, METRNL, UVRAG, ITGB2, BIRC6, ACTL6A, SCAF11, QTMAN, TNFRSF12A, NECAP2, INO80C, TXNRD1, OAS2, SRRM1, TESK2, AHCYL1, FGD6, IFI27, IRAK4, USF1, UBA2, KMT5B, STXBP5, MBOAT4, MAP4K4, DERL1, ID2, AHNAK, LGALS3BP, DNASE1L3, KPNA4, INPP5F, PPM1E, ARHGEF1, TAB2, BLZF1, TRIP12, ABR, UXS1, GRSF1, DGKH, IKBKB, MICAL1, GPATCH8, ZNF609, ADGB, ERP44, KAT8, DENND4A, RNASE6, TBK1, SIPA1L3, GBP7, ITGB7, SPAG9, NCKAP5, ZNF516, EPB41L3, DOCK2

Column: ppat.1012456.s004.xlsx-cDC1_NX-Unnamed_0
Genes (52): METRNL, ARRB2, STK38, RBPMS, AP2B1, KLF10, C1QB, CDKN1A, CEP85, ACADVL, ARHGAP32, SH2B2, HSD17B11, PTMS, PRCP, KRIT1, HDAC9, CTSB, BLOC1S4, CXCL10, S100A2, SLC9A9, MAP2K1, LAG3, ITM2C, NSMF, SAMTOR, RRP7A, CXCL9, TBL1X, CD79A, CST7, IKBKG, FCRL6, IGFBP6, FBXW11, UBE2J1, IFI6, CD52, NR4A2, NECAP2, CCSER1, IGFBP7, NENF, BIRC3, HUWE1, H1-0, SLAMF8, COX7A1, ADORA2B, ITGB7, AIF1

Column: ppat.1012456.s004.xlsx-cDC2_2dpi-Unnamed_0
Genes (54): CD1A, CNIH4, TIPRL, CD4, ETS2, CD1E, KIF16B, MMP14, APOE, PMAIP1, PDLIM1, IDO1, CDKN1A, GNA15, TOR3A, GNAO1, SERPINF1, DENND4A, CCL17, LAMTOR5, CCNL1, CTSD, RBPMS, MTCH2, LAIR1, FCGR2B, PLD4, FN1, CLDN1, DDIT4, PLA2G15, MRPL52, ANTXR2, GLUL, GIMAP4, APOC2, TMEM131L, C3, ALDH3B1, CIRSR, CD207, TDRD7, ID2, EXT1, AFDN, MTSS1, PRDX1, H2AC6, LGALS3, ASAH1, SAMTOR, FOSB, ADORA2B, NR4A2

Column: ppat.1012456.s004.xlsx-cDC2_NX-Unnamed_0
Genes (32): FABP4, PVRIG, RAB7B, FYB1, PLAAT4, TSC22D3, SLC7A7, LIPN, CXCR4, RNASE6, MRC1, CXCL10, RETN, ETS2, IFIT1, TNFSF10, CREM, SLAMF9, F13A1, ADORA2B, SAMTOR, TAGAP, RFTN1, ARHGAP32, SLAMF8, CCND1, DNAJB1, ITGAM, RGS2, RBPMS, LIPM, ISG15

Column: ppat.1012456.s004.xlsx-Epithelial_2dpi-Unnamed_0
Genes (354): PTGDS, PPM1B, PLA1A, CLN6, GRK3, CCL2, RUVBL2, CHL1, XBP1, CD44, PUM3, AKAP14, GSK3B, RBBP6, TLK1, FUZ, DDX60, CEACAM5, CFAP54, ODF2L, CYP2J2, CST3, LMO2, NCOR2, SPAG6, STMND1, IDO1, MX1, C3, CFAP77, CTXN1, CCDC171, PSCA, ARHGAP17, AUTS2, MX2, MT1X, RSPH9, PGM3, CST6, PSMA3, ACSS2, MLKL, PPIL6, EPAS1, CLCA1, TIPE1, CKB, ATP12A, ARHGAP35, TTC8, BASP1, DNAH10, NICOL1, KCNMA1, CTBP2, DNAAF4, MCL1, CEMIP2, CFAP299, ANKRD65, ANKRD31, VAMP3, ECRG4, UBXN10, PYGL, LYZ, ANP32B, TMX1, STARD10, ANPEP, NHS, MS4A8, NFIB, SMG1, HDAC10, PKIB, PLA2G4C, MSLN, EXT1, SSU72, PIERCE1, MICALL2, TTBK2, MPHOSPH10, MECOM, CNDP1, MLF1, PSME4, PARP8, PRKCI, MGST1, HSPA4, PLCB4, TXNDC17, MRLN, UBR3, AHCYL2, PI4KB, ATP10B, GOLM1, TPPP3, DRC9, CADPS2, GSN, MAP3K4, P4HB, HYOU1, BSCL2, ZDHHC14, SLC39A8, MOCOS, B9D1, OSTC, ZCCHC7, COMMD7, CYP4B1, DYNLRB2, USP15, SERPINB11, WDR54, NOS1AP, COG5, CHN2, ANKRD66, MBD5, DNAAF1, ARHGEF28, KLF6, MYO1D, WDPCP, CD83, SIK3, TMOD3, FBXW9, CEP70, GON7, RASL11A, PRKCE, NUDT4, APH1A, DNAAF11, CLDN3, PKN2, ANKFY1, KRT23, PIGR, CCND1, CFAP161, MT1E, ZBBX, SEPTIN5, TSPAN2, RFX2, TMEM131L, BPIFB1, SCGB3A1, TMEM205, ZFAND3, BST2, IFT54, HERC6, MTHFD2, TPM4, PAIP2, MVP, LKAAEAR1, MBD1, LPP, MUC5B, ZMYND10, CHD7, TEKT1, CREB3L1, DDX60L, CFAP70, FOXJ1, CIMAP3, MT2A, G3BP2, RIIAD1, SEC61A1, TRIM25, DNAI7, WARS1, SND1, CCDC146, CIBAR2, HP, GALE, PDIA6, POLR2I, NAXE, MUC1, SERPING1, ELL2, GMDS, VAV3, BCAM, CERKL, GFRA3, CSMD1, MBD2, ZNF555, SEC24D, SAMD12, DYNLL1, ARHGAP21, DOCK8, PPP1R1A, ARL3, PARD3, CCDC39, F3, PLS1, SNX9, COMMD10, OSCP1, SCGB1A1, ADORA2B, CMPK2, BMPR1B, TP63, RBPJ, RBPMS, SERPINB6, DGLUCY, AQP5, SPA17, NXPE3, CLXN, FAM3D, LYRM2, BBOF1, DYNC2LI1, PIH1D2, LZTFL1, CSRP2, NFKB1, MDK, VMAC, SFTPA1, ALPK1, CFAP210, SPACA9, SFTPB, ROPN1L, IFT46, TNFSF13B, PLBD1, SNTN, MED31, RNF145, NT5C2, DNALI1, DRAM1, AGR2, AK7, PAPSS2, RPGRIP1L, SLCO1A2, TET2, EHD4, CUX1, DRC3, MCFD2, TFF3, SAMTOR, RIGI, TARS1, ECI2, CFLAR, CAMK1D, CRYZ, UBE2L6, FNDC3B, LRRC73, GLG1, ORC2, C1S, TRIM38, MDH1B, SH3BP1, RSPH1, CFAP144, MORN5, LRRC23, PAIP1, STAT2, CATIP, CAPSL, CFAP276, LRRC46, STXBP6, AKR7A2, XPNPEP3, DYNLT4, RARRES1, SCIN, LRMDA, TCF4, SSBP4, TNFSF10, STXBP2, PPM1K, TGFBR2, WFDC2, SMYD2, ZYX, ABCC4, ARHGAP26, PLXDC2, COBLL1, B4GALT1, MSR1, RAMP1, ARID4B, HOPX, SLC12A2, THSD4, INSR, KEAP1, ERAP1, PLAAT4, DCAF5, PDIA5, QKI, GIT2, CADM1, NOTCH2, FBXO15, SERPINA3, GLRX, DYDC2, LGALS3BP, CXCL17, CFH, PTPMT1, CCDC121, ATP8B1, IFT27, PITPNM3, SNX10, CFAP298, TRPM7, CETN2, GBP3, METRN, MLPH, CAPN1, SPATA18, UAP1, SEC11C, SPATA17

Column: ppat.1012456.s004.xlsx-Epithelial_NX-Unnamed_0
Genes (467): CFAP54, MRLN, SPEF2, IFT27, NOS1AP, PPP1R1A, ECI2, CFAP44, LMO7, ETHE1, ENPP5, VMAC, TTC39C, BCL7A, BCL2L2-PABPN1, YWHAE, IKZF1, PSME2, BTN2A2, SSR3, KAT5, SPAG16, DYNC2LI1, TTC29, RAMP1, MUC1, PRR7, CCDC78, GSTM4, THUMPD3, PTPRC, IFT38, EFCAB10, SLC51A, SUPT5H, ANKFN1, CFAP69, ALDH18A1, CST6, CFAP300, BBS4, TMEM238, CAPS2, TSNAXIP1, TTC21A, CCDC146, ADGB, WFDC2, RFX2, TPPP3, HEMK2, BICDL1, RSPH1, CRYZ, MAPRE3, DENND6B, CCDC33, EPHX1, RHOV, GMFG, DYDC2, DNAH3, PLTP, ENPP3, S100A4, NCOA7, DYNLT4, AQP5, CCDC138, FAM3D, LAMP2, IFT172, ODAD2, SLAIN2, CCDC60, CFAP126, DUSP1, CAST, MAP3K19, EFNA1, S100P, HSPA5, STK38, CERKL, CDH26, SH3BP2, MGST1, FRMPD2, CLXN, CEBPB, CFAP73, RIBC1, FOXJ1, SLC16A11, PTPRCAP, HSPH1, MNS1, SAR1A, MARCHF10, MT1X, SPAG17, ADORA2B, GDF15, WDR45, PLAC8, NDUFAB1, FLNA, HSPB1, ODAD4, DNAH9, DRC9, TMEM14A, HOPX, SYN2, AK8, FUOM, EFHC1, HERPUD1, DNAAF19, LYPD2, ARL3, GRHPR, TOGARAM1, PER2, CIBAR2, TM9SF4, PIGR, TEKT1, RCAN3, GRN, SPAG6, RSPH9, DNAAF11, FOXP1, TMED9, OGA, PHB1, LTB, EMP2, CEP112, KMO, CCDC30, MANF, TPPP, LCA5L, JAZF1, PIGG, TMT1A, MT2A, ARHGAP26, AGK, CIMAP3, INSR, CIB3, PRSS23, RSPH4A, PPM1E, ALDH3B1, SPNS2, TMSB10, PIERCE1, PDE4D, SYNE1, TUBB2B, DNAL1, UGT2A1, MRPL36, NUDC, EIF3F, FAM135A, NPC2, ADAMTS12, DPEP2, FBXL2, KIAA2012, ENKUR, RNASEH2A, CLCA1, RBPMS, NF1, F3, RIBC2, NDRG2, COL21A1, SERTAD1, GP2, CLU, SPAG8, PROM1, CFAP100, LRRC23, ERICH2, ZBBX, MBNL1, NEBL, MSLN, MLF1, FAM13A, IFT74, CFAP45, COX19, AK9, FZD6, MYCBPAP, RP1, DYNC2I2, CD247, SCGB1A1, LRRC73, CFAP57, ADGRE5, S100A9, MDK, RGCC, PAPSS2, MATN2, CD7, ARL2BP, ANKRD12, GAS2L2, MS4A8, LCN2, BMP2K, CFAP276, NDUFS1, SPACA9, METRN, MAPK15, CFAP157, IQSEC1, SPNS3, SAMTOR, ANPEP, PPP6R1, CIMAP1B, PITPNM1, UBE2N, DNAJC2, MORN5, C11orf97, SFTPB, DNAH6, PKIG, WDPCP, C3, ANKUB1, ACSS2, ARMC3, NOS2, CP, RUVBL1, SPATA6, PLCH1, ZFR, CEP126, DRC12, IFT54, DPYD, TMEM67, LRRIQ1, ANO1, CDC14A, DNAAF6, PRR29, CFAP161, PGLS, CCDC180, RCC2, KAT7, IL7R, DIDO1, POLR2I, CATIP, PLAAT3, SERPINB6, PACRG, ANKMY1, UNC93B1, LYZ, NDUFB4, MAOA, CFAP43, AGR2, CKB, SCGB3A1, DNAH5, RSPH14, SLC15A2, SYNCRIP, PRSS36, GALM, NOTCH2, TBC1D13, TMEM232, VWA3B, VNN1, DYNLRB2, CHCHD3, CST3, DNAJB9, CD46, TAF7, AZGP1, LMAN2, SIPA1L1, APBB3, SCG5, SELENBP1, UCHL3, MPC2, RRAGD, IGFBP5, NCOR2, LCP1, MT1E, TEKT2, FAM174A, SERPINA3, TVP23B, OSCP1, CTXN1, ANKRD65, ZMYND10, SPAG1, MUC20, ECRG4, CFAP210, EBAG9, CFAP52, DNAJB13, LNPEP, SAMHD1, RARRES1, GIPC1, KRT7, KAZN, BPIFB1, XBP1, CFH, FREM2, DNAH2, GSN, ADSS2, PCBP1, TTC16, ATP2C1, RANBP1, CADPS2, CFAP70, COPG1, DIXDC1, LRRC46, PPIL6, SLCO1A2, KLHDC9, RORC, TTLL7, ATXN1, GMDS, MTHFR, DNAI3, ZCCHC8, EFCAB6, SPA17, DTNB, CD52, SGPP2, TJP3, NWD1, ECT2L, BBOF1, SNTN, RPGRIP1L, ARNT, LARGE1, UBAC2, TMEM45B, COQ8A, LKAAEAR1, CRACD, ARHGAP18, CREB3L1, STXBP6, SFTPA1, CFAP144, B9D1, WDR19, TUT4, DNALI1, SEMA3E, PI3, LRRC26, SAMD15, FLACC1, MUC5B, TNIK, CBFB, KLHL13, TSPAN2, CCDC39, GIMAP7, DNAAF1, IRS2, TMEM231, B4GALT5, WASHC1, FHAD1, SOX4, ELL2, SLC31A1, CETN2, RRP7A, VWA3A, KIAA0232, DNAI4, ZFPM1, PON2, NSUN7, CFLAR, IFT80, RGS22, CXCL17, AK7, MRPL22, DNAI1, DNAH10, CAPSL, DRC3, MLPH, EVL, DNAAF4, HSH2D, STARD10, SERPINB11, DYNLT1, RIPOR2, LHB, MED8, CD3D, BCLAF1, ETS1, NICOL1, LAPTM4A, CRB3, FANK1, ANKRD31, PRUNE2, NPHP1, CSPP1, CD3E, FDX1, EPAS1, DNAH12, HP, PSCA, AGPAT3, DRC8, ADGRF1, CDS1, CFAP77, ROPN1L, HYDIN, SMIM14, CCNO, SPATA17, KIF9, FBH1

Column: ppat.1012456.s004.xlsx-Macrophages_and_Monocytes_2dpi-Unnamed_0
Genes (14): S100A9, MOCOS, CHIT1, SAMTOR, IL1B, CD4, PSG7, S100A8, FOS, RBPMS, CXCL3, CD14, APOC2, ADORA2B

Column: ppat.1012456.s004.xlsx-Macrophages_and_Monocytes_NX-Unnamed_0
Genes (30): IL1B, GPX1, TREM2, MOCOS, MCM7, PLAAT4, PLBD1, CHI3L1, PTGDS, SCD, SYN2, RBPMS, CXCL8, S100A8, RRP7A, C1QB, MARCO, S100A9, SAMTOR, CHIT1, CPVL, ENO3, CCL18, FOS, PDLIM1, NFKBIA, ARHGAP32, APOC2, FN1, CEACAM5

Column: ppat.1012456.s004.xlsx-Mast_2dpi-Unnamed_0
Genes (648): NKAIN2, SMG7, TMEM164, CTSL, ITFG2, CCDC12, CZIB, AGAP1, HERC6, LRRFIP2, FKBP5, UBR3, GNG5, ZBTB20, PTPRE, PDE8A, NFKB1, MGST3, HEG1, UBE2D1, QKI, TMBIM1, NOSTRIN, ANK1, CIMAP1B, SH2B3, ATG16L1, ZFYVE28, ITPR2, TICAM2, CERS6, TRMT112, UNC50, SMARCA2, AFG3L2, TPSD1, ALOX5, MOGS, TAF3, NSD2, ROCK1, PIK3R1, ZFP90, H2AZ2, PNISR, STK38L, ZNF292, CSGALNACT1, LTA4H, ERC1, CCNY, SPRED1, GAS7, LDAH, RFX3, SLC39A11, DDX50, MEIS2, R3HCC1L, UNC93B1, TTC7B, PLAAT3, CLTA, DDX23, SRPK2, SLC60A1, PAOX, SHISA5, LRCH3, COX7A1, HERC5, RERE, MARCHF3, CD74, LRATD1, RBM6, PDE7B, LYZ, HAAO, YJEFN3, IP6K1, DOK7, CDC5L, KDM4C, COX5B, NMI, DAZAP2, SHFL, CASC3, CPM, UBE2L6, VPS26B, RSF1, STXBP5, PSMB8, DNAJB14, REEP3, CUBN, PNN, FBXL17, PKIG, TBC1D5, WDR44, SLC39A9, NMS, GABARAPL2, PPP1R18, TRRAP, NHSL2, SPIRE1, PDE3A, ZFX, ROMO1, SAMD12, CCNG1, MVB12B, METTL15, TPD52L2, XPO6, SUPT3H, CHD9, MAST2, CNOT7, COG3, BIRC3, PURA, TEC, PCDHGB5, MALT1, CFL1, NFE2L2, TAB1, CLASP1, SAMD9, FMO5, VSTM4, JTB, NMB, DNAJC1, METRNL, IGFLR1, EBNA1BP2, CD46, LDLRAD4, DLG1, PIBF1, IKBKB, ARPC3, NHP2, SAMD4A, CLIP4, SERAC1, RUNX1, CEBPZ, MOSPD2, MBP, BARD1, SGIP1, ASH1L, CCND1, RMDN3, CAND1, TSGA10, CPLANE1, SUFU, DDX27, SIK3, ANKRD62, ARHGAP6, KIF2A, AZI2, PHKB, CDH23, FNDC3B, TESC, LMNA, EXOC6B, MSI2, NAA16, CBFB, FCER1A, PFKP, MAML3, MAP4K4, SLCO2B1, VASP, NIPBL, VTI1A, VPS4B, ISG20, TMEM117, ATP6V1G1, MTPN, STAT1, CLYBL, SNX17, VEGFA, NDUFB4, HERC1, CRIP2, AKAP9, HMGN3, SAT2, TRAK1, PTPN22, COBLL1, DNAJB1, OASL, DYRK1A, CALR, EXOC4, H2BC12, MRC1, AKR1A1, FRY, HOXB2, RNASEH2B, AFG2A, PROS1, BRWD1, USP34, MTHFD1L, ASAP1, TOM1L2, TRIO, EXT1, RALGAPA1, PLEKHA1, SNRPD3, SNX14, RIPOR2, MED25, PTBP2, PEBP1, HSP90B1, PLEKHA5, CUL3, CTSB, CELF1, RNF38, SPECC1, HNRNPDL, RAB37, MXI1, GLS, EIF3J, ANGEL2, FAM234A, CRELD1, APOE, SOD1, TMEM208, LPP, NAP1L1, KLF10, CXCL16, EIF2AK4, SCARA3, SNRPA1, RAB13, FCHSD2, FAU, ADCY9, ZCCHC17, UBAP2, TARDBP, RFX2, ANKRD12, GNAL, MRTO4, ARL6, ST8SIA6, KMT2C, NCALD, ABCC1, RSAD2, PPP3CC, COG5, CLIP1, TMED9, EDEM3, EPB41, FMNL3, MAN1A1, AKIRIN1, BACE2, ACSBG1, CD300C, BMP2K, SIPA1L2, CUX1, LMTK2, BDP1, SRP72, UNC13D, SLC17A5, DDHD1, FBXO9, PGBD5, RABGAP1L, CRYZ, BRD7, HEXB, CD81, NAPA, BIRC6, MPHOSPH8, LRRC8D, SNRNP27, CASP12, ABHD12, DEK, NF2, ZNF394, CSF1, NBEA, LGALS3BP, NOM1, SPTLC1, NKTR, CNKSR3, TOGARAM1, DENND4A, SH2D3C, BLTP1, PSAP, CD82, VPS13A, PPWD1, PRKCH, RAB28, INPP5D, BRI3, TNS1, SFMBT2, MLF2, FABP4, C3AR1, RWDD4, TMEM273, POLH, TPPP, ENPP3, GIGYF2, HINT1, CLU, DOCK10, USP24, TMEM60, ANKRD33B, ARID2, CANX, CDC27, DNAJC13, PSMA7, SDF2L1, BBS9, MAPK1, POGZ, KCNQ1, DRC8, SEC61G, REV3L, NUCKS1, ABCC5, NENF, CCND3, PIGN, MLLT10, TGFBR2, SLC24A3, IK, GRAMD1B, GABARAP, RDX, SMCO4, KIFAP3, APPBP2, SLK, MTAP, SELENOK, UNC13B, XAF1, CNST, ZNF579, PECAM1, ZHX2, CTCF, GALM, PRELID1, COX10, GRHL1, SDCBP, AGTRAP, PEX1, STAG1, PLXDC2, EMP3, CD22, MYO1D, TGOLN2, BAZ1A, TAPBP, ZRANB1, CHD7, PPP2R3C, SCD, RASA3, ATP6AP1, SZT2, MYCBP2, CFAP69, GPAT3, IFI27, TRPS1, ITGA4, PIK3CA, RBM41, SNX3, INTS6, PRKCE, RHOBTB3, IVNS1ABP, CFD, KLHL2, PLSCR1, LAX1, CD68, PHF1, SMIM19, INPP4B, WBP1L, SEM1, RAP1GAP2, LPIN1, ZNF28, ZNF609, ZFR, ATP5F1B, FAM168B, PAFAH1B1, SPIN1, GPATCH8, KLHL6, IL15RA, FMN1, MAGED1, SKAP2, SORBS1, PTPRJ, FNBP1, RHOJ, TXNDC12, FTH1, IQGAP2, PTGER3, ETV5, IL2RA, NUP50, SUSD6, HPS4, RIN3, PAQR7, IL33R, PAQR5, AAK1, HIVEP1, TPPP3, PFDN2, SNRPB2, EIF3D, ARAP2, AFF1, OSER1, GM2A, SLC25A43, SERBP1, SLC35F1, CCDC6, STAT3, LAMTOR4, MEA1, SRP14, LSM6, GADD45A, IQSEC1, SNW1, SDHAF2, DHRS9, APEX1, ST3GAL3, FBXW7, RGL1, FTO, COMMD10, ATP10A, CKLF, BLTP3B, DAPK1, NUDT4, SMYD3, CD69, INPP5A, STIM1, PHB2, MTX2, BLOC1S5, PANK3, PALS1, CST7, RASA2, AHNAK2, GPSM3, ATP2C1, MLLT3, UBE3A, IFIT1, PTPRB, RAB1A, CCL5, PPP2R2A, GSTK1, PTK2, VMA22, TBL1XR1, VAPA, XYLT1, TZMP1, ZNF407, ACAD10, INTS9, ADGRG5, ELL2, LDB2, STRADA, LANCL2, PPT1, EIF2A, B2M, VMO1, MCTP1, ATP5F1A, SEPTIN2, SEPTIN7, CDK4, CRADD, KDM2A, EEF1G, ESF1, SDCCAG8, NIN, KLF13, SMAD7, PHIP, NT5C2, ACYP2, YTHDC1, USP25, ALS2, NUMB, DAP3, BNC2, EXOC2, MANBA, SLC3A2, SPEN, EFHD2, COPZ2, ATXN1, PYCARD, TTC13, ABHD17A, MIDEAS, PARN, KPNB1, PABPC1, CPQ, CFAP97, TRAPPC9, IFI6, BAG3, PSMA3, GSK3B, DST, TMEM131, EP300, CHD2, MTSS1, MBD5, CLASRP, DNAJA4, STX12, PLA2G4B, TRIM24, TBXAS1, SYN2, CLEC2B, DEXI, LONP2, DPY30, DPF3, ATP5F1E, DNAJC3, DENND1B, RNF216, CLIP2, SF1, NEDD9, ATF4, FTSJ3, ZNF521, MCC, SCFD2, CYTH3, BAX, SHISA6, RASA1, HERC3, ZNF514, FRMD4B, EPB41L1, OARD1, ISG15, NELL1, PIK3R5, GAB1, PPFIA1, UBASH3B, ITGB2, ARIH1, PRKCA, NFATC3, CHST11, HIGD2A, PBRM1, PAG1, ADCY7, ZNF618, SMIM29, H1-3, CIAO2B, RBM8A, EVPL, VPS13B, LPIN2, DMAC1, GLIPR2, SCAI
